Paper: PMC9112444
Gene lists read by software from the paper's tables and supplementary files (Rummagene). Names were converted to human gene symbols, whatever the organism studied; row order is not kept.

Column: 41021_2022_Article_244.nxml--Gene_Symbol
Caption: correlation tests were performed to evaluate the quality of microarray samples (Figs. 15 and 1**6**)  The DEGs in the gastric cancer samplesGKN1GKN2GASTSCGB2A1SSTDPCR1KRT20CHGBGIFUPK1BVSIG1RP11-363E7.4SOSTDC1CAPN9AKR1B10MSMBGPR64TFF2AKR1C1ADH1CSFRP2GREM1CYR61CHI3L1PLA2G2AAPODTHBS2SFRP4OGNCXCL8RGS1CTHRC1SULF1H19FCGR3AMGPIGFBP4AQP1VMP1FAP
Genes (37): ADGRG2, ADH1C, AKR1B10, AKR1C1, APOD, AQP1, CAPN9, CCN1, CHGB, CHI3L1, CTHRC1, CXCL8, FAP, FCGR3A, GAST, GKN1, GKN2, GREM1, IGFBP4, KRT20, MGP, MSMB, MUCL3, OGN, PLA2G2A, RGS1, SCGB2A1, SFRP2, SFRP4, SOSTDC1, SST, SULF1, TFF2, THBS2, UPK1B, VMP1, VSIG1
